Gene lists read by software from the paper's tables and supplementary files (Rummagene). Names were converted to human gene symbols, whatever the organism studied; row order is not kept.

Genes (7): MUC6 MUC1 MUC13 MUC5AC MUC4 GAPDH MUC2
Column: 40168_2023_1534_MOESM10_ESM.docx-1-Gene_ID
Caption: A total of **1**  Additional file 10: Table S1. demographic information of the included patients. Table S2. overview of the used QuantiTect primers. Table S3. 90% confidence interval of the relative mucin mRNA expression levels of functional dyspepsia patients. Table S4. number of interactions within the bacterial communities of samples with different mucin phenotypes. Table S5. Analysis of interactions in bacterial communities associated with different mucin phenotypes. Table S6. Analysis of interactions in bacterial communities associated with different expression level of MUC13. Table S7. Differentially abundant metagenomic pathways

Genes (6): MUC13 MUC2 MUC6 MUC1 MUC4 MUC5AC
Column: 40168_2023_1534_MOESM10_ESM.docx-2-Unnamed_0

Paper: PMC10120190
